Source: Rummagene, which extracts columns of genes from supplementary tables. Genes are given as human symbols even where the study used another organism, and not in the table's order.

Genes (6): ADAMTS4, ADAMTS9, AKT2, APAF1, APC, ARHGAP35
Column: 41540_2023_294_MOESM1_ESM.pdf-0-Unnamed_2
Caption: in the RA map, covering a total of 45%, followed by synovial tissue with 36%**1**  Supplemental Material

Genes (15): AXIN1, BAD, BAK1, BAX, BCL2, BCL2L1, BCL2L11, BID, BRAF, CALM1, CAMK2A, CASP3, CASP8, CASP8AP2, CASP9
Column: 41540_2023_294_MOESM1_ESM.pdf-1-ARHGEF2
Caption: in the RA map, covering a total of 45%, followed by synovial tissue with 36%**1**  Supplemental Material

Genes (14): CD14, CD19, CD28, CD3E, CD72, CFLAR, COMMD1, COMP, CREB1, CRKL, CSK, CTNNB1, CTNND1, CXCL10
Column: 41540_2023_294_MOESM1_ESM.pdf-2-CAV1
Caption: in the RA map, covering a total of 45%, followed by synovial tissue with 36%**1**  Supplemental Material

Genes (18): CXCL12, CXCL16, CXCL8, CXCL9, CXCR4, CXCR6, CYBA, CYBB, CYCS, DAXX, DKK1, DOCK2, DUSP4, DVL1, DYNLRB1, EGF, EGFR, ETS1
Column: 41540_2023_294_MOESM1_ESM.pdf-3-CXCL11
Caption: in the RA map, covering a total of 45%, followed by synovial tissue with 36%**1**  Supplemental Material

Genes (16): FAS, FASLG, FGF1, FGFR1, FN1, FOS, FOXO1, FOXO3, FYN, GAB1, GAB2, GNAI3, GNB1, GRB2, HCST, ICAM1
Column: 41540_2023_294_MOESM1_ESM.pdf-4-FADD
Caption: in the RA map, covering a total of 45%, followed by synovial tissue with 36%**1**  Supplemental Material

Genes (17): ICAM3, IFNA1, IFNAR1, IFNAR2, IFNB1, IGF1, IGF1R, IKBKE, IL17A, IL17RA, IL18, IL1A, IL1B, IL1R1, IL6, IL6R, NFKBIA
Column: 41540_2023_294_MOESM1_ESM.pdf-5-ICAM2
Caption: in the RA map, covering a total of 45%, followed by synovial tissue with 36%**1**  Supplemental Material

Genes (14): IL7, ILK, IRAK1, IRAK4, IRF1, IRF3, IRF5, IRF7, IRF8, IRF9, ITGAL, ITGAV, JAK1, JAK2
Column: 41540_2023_294_MOESM1_ESM.pdf-6-IL6ST
Caption: in the RA map, covering a total of 45%, followed by synovial tissue with 36%**1**  Supplemental Material

Genes (16): JUN, KLRK1, LBP, LCK, LCP2, LEFTY2, LTBP1, LY96, MAP2K1, MAP2K2, MAP2K3, MAP2K4, MAP2K6, MAP2K7, MAP3K1, MAP3K14
Column: 41540_2023_294_MOESM1_ESM.pdf-7-JAK3
Caption: in the RA map, covering a total of 45%, followed by synovial tissue with 36%**1**  Supplemental Material

Genes (17): MAP3K7, MAP3K8, MAP4K1, MAP4K4, MAPK1, MAPK14, MAPK3, MAPK7, MAPK8, MAPK9, MAPKAPK2, MCL1, MDM2, MICB, MMP1, MMP13, MMP3
Column: 41540_2023_294_MOESM1_ESM.pdf-8-MAP3K5
Caption: in the RA map, covering a total of 45%, followed by synovial tissue with 36%**1**  Supplemental Material

Genes (15): MYD88, NCF4, NECTIN1, NECTIN3, NFAT5, NFATC1, NFKB1, NLK, NRAS, NRF1, OSCAR, PDE3A, PDGFA, PDGFRA, PIK3R5
Column: 41540_2023_294_MOESM1_ESM.pdf-9-MMP9
Caption: in the RA map, covering a total of 45%, followed by synovial tissue with 36%**1**  Supplemental Material

Genes (17): PLXNB1, PMAIP1, PPP3CB, PRKACG, PRKCD, PRKCH, PRRT2, PTEN, PTK2B, PTPA, PTPN11, PTPN6, PTPRC, RAB5A, RAF1, TNFRSF11A, TNFSF11
Column: 41540_2023_294_MOESM1_ESM.pdf-10-PLCG1
Caption: in the RA map, covering a total of 45%, followed by synovial tissue with 36%**1**  Supplemental Material

Genes (18): PTPN11, RAPGEF1, RASGRP3, RELA, RHOA, RIPK1, RPS6KA1, RPS6KA5, RPS6KB1, SARM1, SFRP5, SH2D1A, SHC2, SOCS3, SOS1, SRC, SRF, STAT1
Column: 41540_2023_294_MOESM1_ESM.pdf-11-RAP1B
Caption: in the RA map, covering a total of 45%, followed by synovial tissue with 36%**1**  Supplemental Material

Genes (16): HNF4A, STAT3, SYK, TAB1, TAB2, TBK1, TGFB1, TGFBR1, TICAM1, TICAM2, TIRAP, TLR2, TLR4, TLR5, TNF, TNFAIP3
Column: 41540_2023_294_MOESM1_ESM.pdf-12-STAT2
Caption: in the RA map, covering a total of 45%, followed by synovial tissue with 36%**1**  Supplemental Material

Genes (17): TNFRSF10B, TNFRSF1A, TNFRSF1B, TNFSF11, TP53, TP73, TRADD, TRAF2, TRAF3, TRAF3IP2, TRAF5, TRAF6, TXK, TYK2, TYROBP, VAV1, VAV2
Column: 41540_2023_294_MOESM1_ESM.pdf-13-TNFRSF10A
Caption: in the RA map, covering a total of 45%, followed by synovial tissue with 36%**1**  Supplemental Material

Genes (12): CXCL10, CXCL8, CXCL9, IFNA1, IFNB1, IL17A, IL1B, IL6, IRF1, IRF5, IRF7, TNF
Column: 41540_2023_294_MOESM1_ESM.pdf-43-Unnamed_2
Caption: in the RA map, covering a total of 45%, followed by synovial tissue with 36%**1**  Supplemental Material

Genes (12): ADAMTS4, FOS, IL17A, IL1B, IL7, JUN, MMP1, MMP13, MMP3, MMP9, NFATC1, TNF
Column: 41540_2023_294_MOESM1_ESM.pdf-44-Unnamed_2
Caption: in the RA map, covering a total of 45%, followed by synovial tissue with 36%**1**  Supplemental Material

Paper: PMC10349856
